Paper: PMC6282074
Gene lists read by software from the paper's tables and supplementary files (Rummagene). Names were converted to human gene symbols, whatever the organism studied; row order is not kept.

Column: rsob180108supp11.xlsx-Sheet1-Gene_Locus_name
Caption: Supplementary Table 2
Genes (44): ACMSD, ADH1C, AFG3L2, ANG, ATP13A2, ATP1A3, ATXN2, ATXN3, BST1, CACNA1A, CCDC62, CHMP2B, CSF1R, DCTN1, DNAJC6, DNM1L, DRD3, EIF2B3, EIF4G1, ELAVL4, FBXO7, FGF20, FMR1, FTL, FUS, GBA1, GCH1, GIGYF2, GPNMB, GRN, HIP1R, HIVEP3, HLA-DRB5, HTRA2, IL1B, ITGA8, LAMP3, LRRK2, MAPT, MC1R, MCCC1, MFN1, MFN2, NR4A2

Column: rsob180108supp11.xlsx-Sheet1-Unnamed_2
Caption: Supplementary Table 2
Genes (35): OPA1, PANK2, PARK7, PDGFRB, PINK1, PLA2G6, PM20D1, POLG, POLG2, POLRMT, PRKN, PRNP, PSEN1, PSEN2, RAB29, RIT2, SEMA5A, SLC20A2, SNCA, SNCB, SPG11, SPR, SSBP1, STK39, STX1B, SYT11, TARDBP, TBP, TFAM, TFB2M, TH, UCHL1, USP24, VCP, VPS35
